Paper: PMC10749499 (part 2 of 2)
Source: Rummagene, which extracts columns of genes from supplementary tables. Genes are given as human symbols even where the study used another organism, and not in the table's order.

Column: 13073_2023_1252_MOESM1_ESM.xlsx-Table_S3-Table_S3_Targeting_cancer_types_for_6_significantly_enriched_cancer_predisposition_genes
Genes (6): FAH, BUB1B, GJB2, BRCA2, ATM, BRCA1

Column: 13073_2023_1252_MOESM1_ESM.xlsx-Table_S4-Table_S4_List_of_genes_with_pathogenic_variant_frequencies_in_single-cancer_types_compared_to_controls
Genes (569): DMGDH, FCSK, CHRNG, IL12B, CCR5, TSHR, RIGI, TDRD10, FLG, XRCC1, SPG7, TUB, PIGG, PNPO, NPHS1, DPYD, SOX4, LCTL, COL4A4, CD36, CFTR, ECT2L, ERBB4, GAA, ALB, FMO3, LIPT1, ADSL, CBLB, BLK, HEXB, LARS2, ASS1, ADK, VWA3B, ALDOB, GYG1, TSPYL1, PCK2, CC2D2A, TUBB3, MMACHC, POLG, SLC2A9, TRPM1, MCCC2, GPD2, CTH, OSGEP, GFM1, NDUFAF6, MC4R, SLC24A1, IYD, NME8, TBCK, SLC17A9, CNGB3, NOTCH3, MTHFR, AK7, MASP2, NR0B2, ETFDH, HEPHL1, ASPN, MUTYH, PARS2, FUT1, ACSF3, CC2D1A, PAX4, TRPA1, CFAP53, SPINK5, MPDZ, ACE, ABCA7, CASP14, BBS2, LRP2, PRSS12, ISX, HAL, SNCB, CFHR5, MDN1, PTPN22, CASP12, INSL3, ANGPTL4, PDE4DIP, TGFBI, DPYS, CYP24A1, SLCO1B1, SERPINA3, HBB, AEBP1, TLR2, UBA5, TDRD9, GNB4, DAG1, CRYBA4, OTOF, NLRP3, ORC6, SYNE1, POLR1C, DNASE1, GLB1, ALPK2, ABCB6, FANCM, KDM6B, ANO5, SLCO1B3, LIPA, CERKL, HERC1, BBS1, SLC12A3, ROM1, ANOS1, NPC1L1, HLA-C, NDUFB3, SCN10A, OTOGL, PCM1, SLC26A1, POC1B, MICAL2, PCCB, EIF2B2, GPR68, GFAP, CABP4, LRP8, DUSP6, MS4A2, TYK2, PKHD1, HPS1, PON1, ASB10, SGSH, KLF1, DNAH11, SLC22A12, NPFFR2, ANO3, ACSL3, PMM2, CLTCL1, RECQL4, GALC, PHOX2B, LYST, LIPH, AHSG, RPGRIP1, C5, PLA2G6, PIGO, ABCA12, SPG11, NSUN2, BRCA2, DPH1, POR, SYCP3, ROS1, TNFRSF13B, DDX41, HADHA, TG, CAPN3, AURKC, DUOX2, RPGRIP1L, YARS1, FREM1, IMPG1, ADGRE2, A2ML1, PROKR2, PDCD2L, GJB2, SLC26A2, TBC1D4, FOXE1, LDB3, CHRNA5, ASPM, DHCR7, CEP164, TSPEAR, CFAP43, C8B, CENPF, GIGYF2, IFT57, SUGCT, ZMPSTE24, ADAMTS13, ADSS1, TMPRSS6, ZNF14, SAR1B, IVD, MPL, GLRA1, PAH, CASP10, PPA2, DNAH1, CHRND, ITGA8, VWF, MRPS7, RYR1, ACAT1, LY75-CD302, C6, SSC5D, RECQL, NLRP12, ZNF165, UGT2B17, DNAH5, TOP3A, RORC, SZT2, HGF, PDE11A, MMP1, KPTN, SLC9A9, COLGALT1, FIG4, IL17RC, CNGA3, AVIL, KIF1B, NAGA, ABCG5, ECHS1, GUCA1B, ABCC6, ERCC2, KRT4, TRPM4, UGT1A8, PDGFRL, IGF2, CNGA1, SUMO4, LRIG2, EPX, ADRB3, SLC24A4, PEX1, OCA2, HRNR, POMGNT1, ACOX2, HMCN1, XIRP2, F2, IGHMBP2, ALKBH8, PUS3, ACSM3, MAN2B1, PLOD3, CBS, SLC3A1, TEX15, FAM111A, PKHD1L1, TPO, RDH5, FAT2, IGLL5, ACADVL, PYGM, HYOU1, FKRP, BCHE, GNE, GGCX, FUZ, F7, NTRK1, SDHB, TNNI3K, DYNC2H1, ABCA3, SLC17A5, EXTL3, MC1R, AKR1C3, SLC26A4, LZTR1, CFAP251, POGZ, DHODH, ADAM10, SLC44A3, BCKDHB, PRSS56, ATM, SCO2, PRX, ELP1, B4GALT7, RSPH1, SSTR5, GNRHR, EPHX2, ASAH1, RNF213, KIAA0586, TLR5, SLC7A9, FZD4, CCDC73, ALOXE3, ACADS, SLC10A2, COQ8A, IL36RN, MPO, CFAP298, NFKBIE, PTCH2, SPTB, TET2, RP1L1, MST1R, HTRA1, LRRK2, GJB4, GAS2L2, TREM2, MLH3, PLEKHG2, BRCA1, DNAAF11, LIMA1, STEAP3, MEF2A, CCT5, GREM2, POLQ, CRB1, PINK1, POLR3A, CARD14, GNPTAB, FAM161A, TMPRSS3, RP1, TP53, SLC4A1, LAMA3, VPS13B, VPS13C, TLE6, POMC, LDLR, SPTA1, TGM5, ACP4, SAMD9, HINT1, KREMEN1, GCKR, CUBN, KLHL6, TPH2, SLC39A5, FANCA, SRGAP1, RHO, NMNAT1, IFIH1, CLN8, DSG4, DOCK6, FDXR, SEC23B, GINS1, TBXAS1, NEB, LTBP2, CYP7B1, AIRE, SHPK, TRIOBP, UGT1A1, TMEM240, METTL23, NUP107, PMFBP1, ZFHX3, PEG3, TMPRSS7, COASY, HEXA, CALCR, MACC1, OTOG, OBSL1, LEPR, ENPEP, FKBP14, CYP1B1, KRT74, SETD2, ABCC11, NR3C2, ITGB6, GJB3, BCO1, GRM6, HGD, UNC80, GCNT2, POLH, PIGN, SLC6A19, ORC1, EGF, SI, SIAE, PTGIS, KANK1, AMPD3, MYH8, MEFV, GDAP1, LCP1, LPL, EYS, DDB2, ABCC2, C7, TELO2, MFRP, ABL2, CORIN, H4C5, EIF2B5, ZNF142, ABCA4, SCN5A, TRPV4, SERPINA1, PER3, MMUT, ACADM, CSF2RB, ERMAP, SERPINC1, AGBL1, SUSD2, CNTRL, SACK1H, FGG, DHTKD1, FLG2, CFAP65, HLCS, BCS1L, DNAH9, CLCNKA, TGM6, USP45, MYOC, ZNF93, SERPIND1, RIMS1, NIPAL4, USH2A, COL7A1, CTC1, MYMK, RORA, DYSF, PCNT, TF, SLC22A5, CDAN1, ALMS1, NUP93, MYH6, RAG1, RDH12, PKLR, DNAH17, PRDM6, COLQ, PROP1, CENPE, SGCA, CR2, ADAMTSL4, MYO7A, OMD, GALNS, MTNR1B, KEL, TMC1, ZNF234, SRD5A3, CYP2C8, RARS1, FUT2, RTN4R, TEX11, KCNQ4, CYP27A1, BEST1, CPA6, ALDH18A1, SERPINB7, PAPSS2, CHI3L1, LAMA2, TGM1, ESR2, XBP1, GPNMB, AHI1, GSDME, BRD4, APOC2, PSKH2, MYO15A, ATP7B, CFI, MIB1, TMPRSS13, MSX1, RASA2, LAMB3, ABCG8, TYR, EEF2, TCHH, TBXA2R, SLC11A1, HYDIN, NGLY1, BTD, CLCN1, CASQ1, CPT2, TCL1A, OTUD7A, CPAP, APOE, ABCG2, RGL3, CDH17, DCHS1

Column: 13073_2023_1252_MOESM1_ESM.xlsx-Table_S4-Unnamed_1
Genes (563): OTOGL, TPH2, KEL, POC1B, RIGI, KDM6B, SAR1B, BEST1, EIF2B2, FAM111A, ADGRE2, TMPRSS3, HTRA1, PIGG, DNAH17, TGM5, CNGA3, ACE, FMO3, KANK1, GNE, FCSK, MCCC2, HINT1, TSHR, MUTYH, RGL3, UNC80, TMPRSS6, HEPHL1, SOX4, LCP1, ANGPTL4, SUSD2, PRSS56, ELP1, LRRK2, SLCO1B1, ASS1, ACSL3, ANO5, C6, FUT1, ALPK2, CLN8, MMP1, TGFBI, ETFDH, CYP27A1, OTUD7A, RECQL4, CAPN3, ERMAP, PROP1, FIG4, MPDZ, RP1L1, ACSM3, CLTCL1, NLRP3, COL4A4, ACAT1, DHTKD1, DOCK6, NFKBIE, RYR1, CENPE, TBC1D4, SLC17A9, TGM1, MFRP, ZNF93, DDB2, EEF2, SSTR5, CFTR, ABCA4, CRYBA4, PUS3, SZT2, OMD, ZNF142, CFAP251, PPA2, POLH, CHRNG, AKR1C3, ASPN, SPTA1, PEG3, SLC17A5, SLC11A1, PRX, TMC1, SERPINB7, FGG, PIGO, VWA3B, SEC23B, PSKH2, ABCA3, ADSS1, DNAH9, SLC12A3, ORC1, ACADS, RHO, GJB2, IMPG1, DHCR7, TBCK, XRCC1, DMGDH, MYH6, ZNF14, BRCA2, TF, NGLY1, RECQL, LIPH, ABCA12, DNAH11, NAGA, PTGIS, HBB, CNTRL, BLK, PDE11A, APOE, POLQ, SRD5A3, FZD4, POGZ, TEX15, POR, PCCB, ALOXE3, TCL1A, VWF, FKRP, BCS1L, CSF2RB, MEFV, ESR2, POLG, A2ML1, LAMA2, FANCM, NPHS1, ABCC6, MYO7A, NR3C2, CNGA1, ABCG5, ZFHX3, LEPR, MIB1, ALDH18A1, RPGRIP1L, IYD, CCT5, GCNT2, CC2D1A, MS4A2, SLC22A5, AVIL, KLF1, METTL23, POLR1C, PROKR2, CFAP53, PHOX2B, NPFFR2, MYMK, COQ8A, SPG7, F2, LTBP2, BCKDHB, DPYS, KIAA0586, IFT57, KREMEN1, LRP2, LAMB3, SPG11, TBXAS1, CFI, HLCS, CASQ1, MYOC, NMNAT1, TOP3A, SLC2A9, GPNMB, RIMS1, TLR5, APOC2, GIGYF2, SLC26A1, FLG2, GGCX, SLC44A3, XBP1, LZTR1, RTN4R, XIRP2, ALKBH8, ASPM, SRGAP1, ALDOB, USP45, CYP1B1, ECT2L, FANCA, SI, FOXE1, TGM6, CLCN1, MST1R, LARS2, KPTN, GREM2, SLC39A5, MC4R, LIPA, RAG1, ITGA8, STEAP3, SLC24A1, MSX1, UBA5, NUP107, TLR2, DYSF, VPS13B, SIAE, DNASE1, NTRK1, ITGB6, ALMS1, HGF, LRIG2, TMPRSS7, AMPD3, DCHS1, SLC4A1, DPH1, SLC24A4, TNFRSF13B, RARS1, CENPF, RSPH1, HLA-C, CUBN, MYO15A, CHRND, GRM6, KRT4, HADHA, FLG, SUGCT, VPS13C, CPT2, TSPEAR, SCN5A, CABP4, GFM1, PDGFRL, CLCNKA, FAM161A, ORC6, CCDC73, POMC, AHSG, HEXA, ACADVL, LDB3, CASP10, FUZ, ADRB3, HPS1, CEP164, AHI1, MEF2A, PLA2G6, F7, GFAP, DUSP6, GALNS, SLC22A12, SUMO4, MC1R, ANOS1, DPYD, ATM, COLQ, CTH, UGT1A1, CD36, NDUFB3, TYK2, KLHL6, CRB1, IL12B, CFAP43, ECHS1, DUOX2, PLOD3, ERCC2, ABCG8, TREM2, C7, BBS2, AEBP1, ZMPSTE24, MPL, UGT2B17, BCHE, HRNR, GJB3, GCKR, ADAMTSL4, RDH5, GINS1, HEXB, HYOU1, CNGB3, OTOF, SLC26A2, ASB10, FDXR, DAG1, TEX11, COLGALT1, ACP4, GYG1, TMPRSS13, ENPEP, PIGN, IL36RN, C8B, FREM1, LIMA1, PER3, BBS1, TELO2, TCHH, BRD4, KIF1B, TPO, MMACHC, SACK1H, ZNF234, NIPAL4, TBXA2R, UGT1A8, C5, HYDIN, SLC26A4, EGF, NLRP12, AURKC, FUT2, AIRE, PKHD1L1, CDAN1, POMGNT1, TRPM4, LAMA3, ADSL, ABCA7, CPAP, ABCB6, PKLR, SHPK, SERPINC1, DSG4, SYNE1, CPA6, CYP7B1, CBS, LRP8, SLC10A2, GPD2, CYP24A1, SSC5D, IFIH1, NSUN2, CC2D2A, RNF213, RPGRIP1, BTD, TNNI3K, ACOX2, CORIN, PAX4, PARS2, BRCA1, KRT74, SPTB, HERC1, TG, IGHMBP2, AK7, GLRA1, GNPTAB, PDCD2L, PMM2, PON1, OBSL1, SERPINA3, MAN2B1, BCO1, MARS1, PCK2, PTCH2, MYH8, SCN10A, SDHB, LYST, PMFBP1, TYR, ERBB4, PINK1, ISX, TLE6, NME8, ATP7B, ACADM, HMCN1, ABCG2, IGLL5, MDN1, YARS1, PLEKHG2, NR0B2, IGF2, ADK, ASAH1, MACC1, NDUFAF6, DNAH5, TET2, GDAP1, NEB, PAH, EXTL3, KCNQ4, PCM1, SLCO1B3, ROM1, GUCA1B, ABL2, HGD, CTC1, NOTCH3, SYCP3, LCTL, SLC6A19, IL17RC, SPINK5, EPHX2, FKBP14, OSGEP, ABCC11, RP1, CERKL, SNCB, NPC1L1, FAT2, TDRD9, CCR5, GJB4, SGCA, EPX, SETD2, DHODH, SERPINA1, MLH3, ACSF3, INSL3, MRPS7, PDE4DIP, RDH12, LDLR, OCA2, RORA, IVD, GNRHR, DYNC2H1, CR2, PRDM6, MTNR1B, MASP2, OTOG, TMEM240, GPR68, TP53, GAA, TUB, POLR3A, PTPN22, LY75-CD302, SLC9A9, TRPM1, SLC3A1, CFAP65, EIF2B5, DNAAF11, CASP14, GLB1, SGSH, EYS, CALCR, PYGM, MMUT, CDH17, GSDME, CARD14, CYP2C8, DNAH1, ALB, PNPO, TDRD10, HAL, PCNT, NUP93, USH2A, CHRNA5, GALC, CFAP298, COASY, MPO, CBLB, DDX41, TRIOBP, CHI3L1, ANO3, RASA2, GNB4, ROS1, COL7A1, RORC, SLC7A9, SAMD9, TRPV4, PKHD1, TSPYL1, LIPT1, ABCC2, PAPSS2, TRPA1, PRSS12, MTHFR, ADAM10, LPL, PEX1, SERPIND1, ZNF165, B4GALT7, CFHR5, ADAMTS13

Column: 13073_2023_1252_MOESM1_ESM.xlsx-Table_S5-Table_S5_Functional_annotation_of_103_significantly_enriched_OMIM_genes_using_GO_and_KEGG
Genes (98): MIPEP, C9, ESR2, SCN11A, LIPH, AP4B1, LZTR1, EYS, DHCR7, METTL23, DNAH11, TENM4, MVD, PROZ, ATP7B, VWA3B, USH1C, PADI4, LDB3, PADI3, DMPK, PTGDR, GUCY2C, PEX1, SI, NOD2, TEX11, PLEKHG2, COL18A1, FAM111A, DUOX2, ALS2, AAGAB, ASAH1, FLG2, SURF1, LRRK2, MMAA, ABCC11, PAH, GSS, CUBN, PAX4, PEX6, CHRNA5, PRSS12, ACADM, CSF2RB, ABCA7, CD36, SP110, AMPD3, ZFYVE26, ECM1, TGIF1, ID1, HMCN1, TYRP1, SEC31A, PPP2R1B, CPT2, DNAH5, KREMEN1, C8A, CASP10, EPB42, SLC22A12, ZP1, MVK, ALPL, IL31RA, CRB1, FYCO1, UPB1, PKHD1, AMPD1, DNASE1, BEST1, CYP1B1, ASPN, FREM2, PLOD3, TNFRSF13B, SLC26A8, HFM1, IQCE, ABCG5, SERPINB8, SLCO1B3, CALCR, OTOG, TGM3, STAG3, ALB, IFIH1, CRAT, MEFV, PHYH

Column: 13073_2023_1252_MOESM1_ESM.xlsx-Table_S7-Table_S7_109_significantly_enriched_genes_in_cases_with_four_features; 13073_2023_1252_MOESM1_ESM.xlsx-Table_S7-Unnamed_1
Genes (109): CUBN, MVK, IFIH1, ASPN, CRB1, BEST1, SLCO1B3, ECM1, PADI4, FYCO1, FAM111A, GSS, EPB42, DUOX2, CFAP70, MVD, C9, HMCN1, PEX1, ABCG5, ASAH1, SCN11A, AMPD3, ALB, METTL23, PHYH, CYP1B1, FLG2, DNAH5, VWA3B, IL31RA, DNASE1, TGIF1, ZFYVE26, DMPK, PPP2R1B, CHRNA5, PTGDR, FAH, TGM3, DNAH11, LIPH, CD36, CPT2, G6PC1, SERPINB8, EYS, AAGAB, KREMEN1, PLOD3, PAX4, TENM4, OTOG, USH1C, PAH, PRSS12, LDB3, PCARE, ZP1, SI, SURF1, COL18A1, HFM1, MIPEP, BRCA2, ATM, C8A, IQCE, LRRK2, ALS2, GUCY2C, CRAT, PKHD1, BUB1B, SEC31A, ADGRV1, ACADM, UPB1, FREM2, ABCA7, MMAA, CFAP44, AP4B1, PROZ, BRCA1, GJB2, AMPD1, PADI3, PEX6, TNFRSF13B, ESR2, CSF2RB, ATP7B, SP110, TEX11, NOD2, PLEKHG2, MEFV, STAG3, DHCR7, SELENON, CASP10, ABCC11, SLC26A8, ALPL, SLC22A12, LZTR1, CALCR, TYRP1

Column: 13073_2023_1252_MOESM1_ESM.xlsx-Table_S8-Table_S8_Two-hit_preference_and_tissue_expression_across_single-cancer_type; 13073_2023_1252_MOESM1_ESM.xlsx-Table_S8-Unnamed_1
Genes (95): ATM, STAG3, ABCC11, EPB42, ABCG5, METTL23, CD36, SLC22A12, ALB, C9, ZFYVE26, PKHD1, ASPN, VWA3B, PAH, OTOG, GUCY2C, SI, LZTR1, PLOD3, PADI3, CRB1, DNASE1, SLCO1B3, MVK, IQCE, NOD2, DNAH11, COL18A1, ADGRV1, FREM2, SP110, BRCA2, FAH, DHCR7, LDB3, SERPINB8, BRCA1, IFIH1, SURF1, FYCO1, TYRP1, CSF2RB, SLC26A8, CUBN, PPP2R1B, SCN11A, G6PC1, TGIF1, TNFRSF13B, PEX1, FLG2, KREMEN1, PLEKHG2, ABCA7, CPT2, SELENON, ALPL, CFAP44, BEST1, TEX11, AMPD3, DUOX2, LIPH, GSS, DMPK, LRRK2, BUB1B, CHRNA5, DNAH5, AMPD1, FAM111A, ATP7B, PAX4, ALS2, CALCR, SEC31A, EYS, HMCN1, ACADM, MEFV, TGM3, PHYH, UPB1, CYP1B1, PEX6, CFAP70, ESR2, PRSS12, PADI4, HFM1, MMAA, GJB2, AAGAB, CASP10
